Paper: PMC11152045
Source: Rummagene, which extracts columns of genes from supplementary tables. Genes are given as human symbols even where the study used another organism, and not in the table's order.

Column: fpls-15-1389357.nxml-Table_1-Name; fpls-15-1389357.nxml-Table_5-SampleID
Genes (6): ANKRD11, CD1A, CD27, CD4, CD6, SLC25A5
